Paper: PMC12511557 (part 1 of 2)
Source: Rummagene, which extracts columns of genes from supplementary tables. Genes are given as human symbols even where the study used another organism, and not in the table's order.

Column: 41467_2025_64050_MOESM1_ESM.pdf-0-Target
Genes (10): WEE1, ATF4, EIF2AK4, GAPDH, H2AX, GSPT1, CDK1, CDK2, DUT, GCN1

Column: 41467_2025_64050_MOESM3_ESM.xlsx-20200817_DNA_repair_CRISPRi_lib-gene
Genes (2286): LFNG, CASP7, POLD3, SNAI1, CECR2, TAF9B, CENPK, TUBGCP3, CBX3, TMEM219, OPRM1, FAM162A, WDR70, CDC16, UBA2, MRPS26, PTP4A1, FANCC, POLQ, POLR2K, SCAI, PLK1, DGKZ, XRCC5, CGRRF1, FOXO4, RFC2, PTPN11, KNL1, PNN, WNT1, CIDEB, ANXA1, POLA2, FAS, POLA1, REC114, PSMB8, NUP85, ZNF365, SMC5, RAB43, LSM11, SMARCD1, EPHB6, MDM2, PIWIL3, ATP2A1, KIF25, TONSL, YWHAB, APLP1, MAP2K6, CCNDBP1, HIPK2, ADH5, C14orf39, ACTR6, NUDT18, TIAL1, VDAC1, DNAJC2, PLCB1, RAB8A, CCND3, C1D, LEF1, KIAA1586, GNGT1, CRY2, MPHOSPH6, CETN2, ING3, ASCC3, PSMC4, SETMAR, CNOT6L, MCM4, SESN2, CFLAR, ERCC1, CDC34, E2F5, PSMD13, RFC4, EREG, APEX1, BAP1, CDKN2D, CSNK2A1, BUB1, PPP1R13B, GZMB, USP39, CEP70, RECQL, GINS2, LATS1, COA8, RUVBL1, RNF216, HACE1, HES1, RRP1B, CDC5L, MCM9, KASH5, DCLRE1B, EEPD1, CFL1, ZNF830, LMNA, ESCO1, RPA2, TPD52L1, PPM1D, ERCC6L2, TRIM35, PMS2, TERF2IP, MYBL2, PPP2R5C, SUN2, ATXN7, PMAIP1, PRKAG3, UBE2NL, PRODH, PCBP4, TLR2, SPDYC, LIG1, RBX1, MCIDAS, INO80C, PPM1G, TPP1, COL1A1, POLR2E, MAGEH1, UBE2B, PNPT1, CENPE, HDAC2, KLK10, PDCD5, GORASP1, DDI1, OPA1, CBX8, SUPT5H, SKP1, PSRC1, ROPN1B, CDK5RAP3, GMNC, USP34, HAUS1, RAD51AP1, MEN1, SWI5, UFM1, PSMB6, DLG1, POLK, RPL26, TNIP2, TGFBR1, FANCL, ANAPC2, PIK3C3, ESCO2, RAP1A, SUPT4H1, CCNA1, EHMT2, RNF152, GSDMA, TSC1, DHCR24, TRIM29, SLC75A1, APOBEC3G, CAPN10, GADD45A, POLH, MAEA, RAD23A, NCAPH, DMC1, ATF2, KAT2A, BCL2A1, RFC1, MCM3, BIVM-ERCC5, CCAR2, RAD54B, DCLRE1A, UBE2D3, TRAF7, BRCA1, CTNNBL1, ENDOV, RRM1, CDK6, GJA1, TRIM39, RGS2, SHF, HINT1, SIX1, CEBPB, H4C13, GADD45B, MEIOC, SLC5A11, MCM7, BEX2, TREX1, GIGYF2, MCM3AP, BTRC, EPC1, AMN1, RAD9A, ZRANB3, PSMA5, APOBEC3H, PMS1, HEPACAM, PSMA3, AVPI1, TNFSF12, TP53BP2, TRAF3IP2, EXO5, NLRP3, POLI, USP45, XRCC3, POLR1B, RGCC, PML, UBA3, E2F7, SPECC1L, H2AZ1, STAG2, ACTR3, FIS1, ARK2C, BOK, COPS7A, PHF1, VPS4A, PCNA, NPM1, IL1B, FMR1, TRIM71, PRKAG1, CSRNP2, ACTR8, DYNC1I2, MYC, CDKN2B, MCMBP, NR3C1, MYB, DNM2, ALDH18A1, ZMYND8, LZTS2, TNFRSF10A, NUDT2, SFI1, H1-8, ING4, JTB, PRKCB, USP37, ZBTB47, REV3L, CHTF8, USP16, ARID2, PSMB5, MAPK3, LGALS1, HHEX, POC5, ELMO3, MEGF10, GAS2L2, KHDRBS1, SH3RF1, H3-3A, CENPO, ERCC5, MDC1, KDM2A, AP5S1, AIMP2, MAPK12, TAF1L, ADAMTSL4, NCAPD3, MIS18BP1, FAAP100, UBE2D1, UBB, PHLDA3, NLRC4, GABBR1, TP53AIP1, CCDC13, MCM2, MCM8, TUBA1A, ASAH2, TXNL4B, MAPK1, RNF168, TICRR, HMGB2, DAB2, CNOT7, PRKAG2, ANP32E, NDEL1, TEX264, SIRT6, HROB, MYO6, ZNRD2, BLZF1, STK25, CHD1, ZNF622, USP22, RDM1, ALKBH2, THRB, TOP3A, SHB, ASTE1, RNF2, CEP43, FNIP2, CTDP1, TRAIP, ERCC4, UBE2K, PPP2R1A, KIF20A, DRAM2, STK24, BCCIP, NEIL3, KMT2E, CNOT12, BBC3, PLK5, PARK7, RPRM, MARF1, GCNA, USP1, OTUB2, SEH1L, ALDH7A1, SYCE1, EDAR, COPS5, DAB2IP, IST1, LGALS14, GNPDA1, PARD6A, NEDD1, SPAG5, NEK9, TIAM1, NLRP1, RAB1A, PPP2R1B, POLE4, YEATS4, POLL, NONO, CCNH, BRAT1, TERT, PSMD6, NUAK2, AXIN2, CD74, SGF29, PRIMPOL, RGS14, SUDS3, S100A14, UPF1, RNF169, CYLD, POLR2G, KCTD11, PSMF1, RTEL1, COPS8, INSC, IGHMBP2, ESR1, BRD7, SESN1, USP53, HTT, MECOM, AURKA, MAPT, ATG5, VASH1, CCNB3, UCHL5, TMEM214, RAD18, MX1, ORC1, RNF186, CASP2, TMEM250, NCAPG2, CENPN, TEX11, ZNF652, PSMA1, SMARCD3, TPX2, HSF1, PDS5B, PELO, CLASP1, BRAP, BID, KMT5A, TCTN3, EPC2, MORF4L1, MPZ, LALBA, POLR2C, SLX1A, ALDH1A2, DROSHA, CHEK1, PRIM1, TUBB4A, RPS6KA6, FHIT, APP, FOXO3, TNKS, KRT18, MAPRE3, NTMT1, UBE2E2, SLX1B, BIRC5, CXCL8, UBQLN4, RAD1, ALKBH1, PARPBP, ATR, NTHL1, SIAH2, NEK11, CDCA8, AEN, CCNO, PRC1, CYP1B1, ZDHHC16, NEDD9, PSIP1, ATM, FAIM, GFI1, H4C2, CEP72, SLC2A8, KLHL15, NUMA1, TACC1, PARG, NCAPG, PEG10, NEIL1, EID1, CAND1, MORF4L2, CDC23, GAS7, CUL1, HSP90AA1, UFSP2, WRN, PSMD1, APPL1, BCL2L11, PPP4R4, PHF8, H4C5, NSL1, TLK1, GAS2L3, SCAF4, CENPM, DBF4, NABP2, CDC123, UBE2C, USP4, ARL8A, APAF1, WAS, DCTN3, MRPS30, SPRED2, REXO4, PAWR, FAM32A, SFR1, PPP1R15A, CINP, TRRAP, COPS4, TAF9, UBE2S, TRIM21, TAF1, TOP1, ALDH1L2, TOPORS, WBP2NL, POLR1A, NUDT1, SERPINB9, CCNC, HIC1, ABRAXAS2, MCMDC2, KLHL22, ERCC6L, RABGAP1, PTPRH, UBE2D2, EGFR, E4F1, DDIT4, LIN54, CXCL12, ACKR3, RNF34, ACTR2, FASTKD4, E2F6, SPDL1, SASS6, PARP14, NCF1, RRAGA, EGLN3, MYBBP1A, RASSF4, MAP3K7, CAPN3, MFN2, BRCC3, SMARCA4, PSMD12, WNT9A, NUDT16L1, CLSPN, SUPT6H, SUGT1, ATRX, CIDEA, TSG101, ALDH3A1, BRCA2, TFPT, RMND5A, PRAME, ING2, NME6, NGB, SHLD2, INTS7, ZBTB5, RPS6, FBXO10, CEP63, WEE1, KDELR1, PGBD5, TRIP13, RNF126, MPLKIP, SHLD1, TACC3, CNOT8, CHAF1A, RAD54L, BCAT1, LIN37, PSMC6, PDCD4, SPRTN, TACC2, UBA1, SETD2, TP53BP1, CASP14, POLR2D, ORC3, CDC73, H3-3B, TRIM65, UBA7, PTPN6, BIRC3, CD14, DNAAF11, CHAF1B, TNF, SENP5, PDCD6IP, RRM2B, DCUN1D4, SETDB2, ALDH8A1, SENP8, SENP7, H4C3, DCUN1D5, GAS2L1, HMGA2, UBE2W, CDC14B, CENPQ, IRF3, IFI6, ACTR5, TNFAIP8, EP300, ANAPC7, RBM5, MRE11, HUS1, CENPP, GTF2H3, PSMD10, FOXO1, RAB11A, CAB39L, DOT1L, IFNA2, IRF6, USP3, E2F3, E2F4, MAPK14, SYCE1L, BAX, FH, H4C4, TRIM34, PRKAB1, ELOC, PAXX, PDPN, NEDD4, E2F8, BNIPL, EMC4, ANAPC1, CDK12, HDAC9, PHIP, BRSK2, NASP, PARP1, EMD, TNFRSF19, STK17B, SGMS1, TIA1, ALDH9A1, UBE2I, SLF2, RRM2, UVRAG, SCAF8, ARID1B, RASSF5, TTC19, POLR2I, DPF2, MAGI3, CASP4, MDM4, CDCA7, CTC1, EIF5A, ROCK1, DDX11, DTX4, SCN2A, CDK3, KLF11, CEP120, NOTCH2, PIWIL1, PDK1, PDS5A, FASLG, OIP5, NEK8, B9D2, ZSWIM2, GTF2H5, JAK2, PMF1, PSMD14, TUBG2, SACK1D, SKP2, SAC3D1, MSH6, PARP10, CDIN1, MLH3, CARM1, ERCC6, PDCD10, FBXL7, DTX1, NHP2, SETX, DYNLT3, IQGAP3, MPHOSPH8, PTTG1IP, ITPR1, ZBTB18, INTS13, HBP1, PSMC2, ARHGEF11, PPP4R1, GGN, FIGNL2, RSPH1, CKAP2, CCNE1, RNF183, APPL2, KIF3B, CASP8, INHBA, DCAF11, CACUL1, MACROD1, IFT57, EME2, TNFAIP3, NUSAP1, TXNIP, RHO, INO80, MTCH1, RNF40, PTK2B, BOD1, UBE2R2, USP7, DLC1, STAMBP, NAE1, SOX4, XRCC2, CEP76, INIP, EXD2, TNFSF14, FBXO31, CENPL, HORMAD2, FANCI, GAR1, SYCE2, ATMIN, UXT, CUL2, SDCCAG8, WDHD1, GZMM, KIF18B, NSD2, SIRT5, PSMC3, USP5, BCL2L12, CDK9, GPR65, H4C9, PRF1, MBD4, TREX2, CASP6, DYNC1LI1, SSRP1, DAPK1, DONSON, RRP8, RBBP8, EVI5, YTHDF2, PSMB2, HAUS6, BRINP1, HMGA1, PSMA6, GOLGA2, DYNLL1, HNRNPUL1, RAD52, MYH10, SLBP, COL21A1, VCPIP1, LGALS13, TEN1, SPRED3, PINX1, SCAF11, EI24, ANKLE1, ALDH6A1, PHF3, GLRX2, OXR1, TNFSF15, MNAT1, USP9X, TMEM109, TUBGCP5, ACTL6B, PGAP3, SHISA5, ZBTB38, NCOR1, PIAS1, RAG2, NME1, EGFL6, FKBP6, CNTRL, RAD51B, ASPM, SUSD6, PIDD1, SRCAP, PA2G4, WDR33, NEXMIF, ALDH3B1, ATRIP, IL6, CD44, SLTM, CDCA5, HELB, EID3, APOBEC3C, CEP162, RNASEH2B, CREBL2, CLTCL1, NOTCH1, USP2, DYRK1A, TAOK1, PSME1, CATSPERZ, SOX2, AUNIP, GAS2, PLAGL1, SBDS, HMCES, CETN1, PSMG2, PSMD2, STK3, PCID2, STN1, BRMS1, AK1, CABLES1, SQSTM1, DST, YBX1, COPS2, GSPT1, PSME3, ZMYND11, DDX1, RBBP7, KDM4D, TUBGCP2, MEIOB, MSX1, VPS72, STAG3, XKR6, POLD4, S100A8, BFAR, RAB11FIP4, EDA2R, RASSF7, LLGL2, TENT4A, EYA4, DAP, APLF, NUCLEOLIN, ORC4, SPI1, BECN1, FBXW5, C1orf115, MT3, IGFBP3, MYH9, SMARCE1, SMARCD2, USP11, PHGDH, RFK, HIPK1, SPATA18, USP28, KIFC1, TIMELESS, C19orf12, PPP4C, PPP4R3B, CARD8, POLD1, FBXL15, PRMT5, CHD2, DCPH1, RALB, ALMS1, CGAS, PINK1, FANCM, ZNF385B, SPIRE1, EYA2, ASF1A, CDC25C, BCL2L14, PALB2, MAGEA10, ZNF146, ISG15, URGCP, PDCD7, GULP1, ZFYVE26, ANKRD52, XPO1, HTATIP2, TMBIM4, HRAS, TRIM25, CUL4A, ANK3, TNFSF10, TRIM28, RPA1, ANKRD54, BAK1, UBC, FANCA, CDKN1A, ZFP36L1, RNF7, CENPW, FTO, GLG1, POGZ, RHNO1, TNP1, REC8, PAK2, ALKBH3, APOBEC3F, ASH1L, HEPACAM2, MGMT, CUL4B, ITCH, KLHL42, DNMT3A, UBE2D4, GAS1, HLTF, ZC3H12A, AIM2, COPS3, BCL3, CENPF, INO80B, TAF10, OGT, PSMC3IP, HUWE1, PARD6B, JMY, TADA2A, BABAM2, POLE3, PRKD1, H4C16, PPP6R1, IL24, TTYH1, MTBP, BCL2L10, NUPR1, RAD9B, USP26, SPAST, SETD7, APBB2, SPO11, WRAP53, SPTBN1, MAD2L2, CLTC, IFI27L2, PPP1R12B, MARVELD1, ABRAXAS1, NOA1, SIRT2, HID1, UVSSA, PNKP, XPC, SKA2, DDI2, GTF2H1, RAD51D, OARD1, RFFL, CCNT2, PAX3, ANAPC15, MUL1, WASL, SLF1, RRS1, CCNA2, CHMP3, GFI1B, ORC5, NEDD8, SMCHD1, KIF23, NDE1, INHA, STEAP3, PPP5C, PPP4R2, PRKAR1A, SMNDC1, TDP1, LRWD1, NUDC, USP47, BOD1L1, CUZD1, NOLC1, KMT2A, ITGB1, PPP6C, POLG2, GORASP2, SPIN2B, NFE2L2, MKI67, TXLNG, LGALS16, MCPH1, KAT8, CEP78, TMEM117, DCUN1D3, SLC26A8, TDG, DCUN1D1, POLG, CREBBP, SYCP1, BRDT, EP400, NINL, LYN, CRIP1, PRMT8, EIF4A1, PPID, TMBIM6, VCP, CD5L, FAF1, AICDA, PIAS2, BLID, H4C15, BRD2, FIGN, PIAS4, TSPYL2, ACTL6A, RHOC, RAD50, TP73, PPP3CA, EYA3, MAP9, DMTF1, ID3, CDIP1, ID4, TERF2, PTEN, RAD23B, CDK7, ODF2, NOP53, PLK2, PTPN2, DYNC1H1, SPIN1, TGFB2, TRAPPC13, GPR132, RAD17, NGFR, BAD, TMEM14A, CHD3, PIN1, ORC2, ENY2, EAF2, DPEP3, BMX, DSCC1, ZNF771, OTUD7B, PIWIL4, PSMB10, E2F1, SKA3, PPP1CA, SKA1, ZMPSTE24, WAC, UFD1, SMC6, HSPA2, ADARB1, BNIP2, BCL2, DSN1, ARL2, RBM7, MCM6, CCNG1, RASSF6, RANGAP1, BCL2L1, BMI1, SLK, FANCG, SUV39H1, COPS6, PRMT1, SF1, WDR48, PAGR1, STARD9, CTCF, BLM, PDCL3, BIRC2, INO80D, CCNF, RECQL4, TOX3, TRIAP1, RPS11, RPA3, RAB35, KMT2C, H3-4, NME3, FAAP24, MACROD2, IL10, FAM111B, BATF, SETDB1, RFC5, CRYAB, USP14, UBE2U, YWHAE, FAM111A, GSKIP, FAIM2, SLFN11, L3MBTL1, KIF11, HNRNPD, SMARCAL1, GREM1, HIF3A, PRKDC, ATCAY, APOBEC3D, MUC1, CLASP2, PEG3, CASP10, SIRT4, TUBA4A, TCEA1, NSMCE3, SART1, CDH4, KIN, SYCE3, RASSF1, P3H4, RFWD3, CARD14, SFRP5, POLM, NDRG1, SOD1, NUAK1, RBM38, SENP6, ALKBH7, SP140, PAEP, HDAC1, RBM14, ACER2, TNFRSF25, BOLL, RELT, TSC2, HELQ, BANP, HMGB1, RPS27A, IP6K3, RNF146, ALDH3A2, DNA2, ELOB, RNF4, RNF10, ARID3A, OVOL1, SEC13, SENP2, RHOB, POLR2H, ALDH3B2, CCNY, TOPBP1, DAXX, ATP23, BCLAF1, CDC45, CENPU, GNL1, PES1, ALDH2, KCNIP3, SCRIB, HDAC10, SWSAP1, TNFRSF10B, KLHL21, HELLS, ZW10, PRR5, USP13, PIF1, PARD6G, TIGAR, ANKRD28, GTPBP8, DTX2, PSMB3, CASP5, PRKAB2, CROCC, AKTIP, CCP110, CXCR3, GADD45G, PLD6, CEACAM6, NFATC2IP, TRAF4, TELO2, NSMCE2, BRD4, RCC1, KMT5C, ZFP42, CDK4, KLLN, PPP1R1C, DTL, FEM1B, SMC3, LGALS7B, SF3B1, LTA, NEK1, TUBGCP4, NUP43, CTNNB1, SPIRE2, UBE2E1, PYCARD, TDP2, WDR76, H2AX, PPP6R3, FBXW11, SUMO1, ALOX15B, ZBTB42, PAK4, MC1R, ARL6IP5, AJUBA, PIK3CG, EME1, LGALS12, USP44, AQR, MLH1, ANAPC10, DDB1, UBE2V1, NOTCH3, BRIP1, SPRED1, PRKCG, BRD8, STK4, SH3KBP1, MACROH2A1, SYCP3, BMPR2, HFM1, UBE2N, PIM3, SMARCC2, C6orf120, JAG2, GINS4, GSPT2, CEBPG, MEI1, ITGB2, CDC25A, TNFRSF9, EEF1E1, POT1, PPAT, MRPL41, ADORA2A, UIMC1, RAD51C, PSME4, USH1C, TCF3, DAPK3, FAAP20, SMARCA2, FEN1, PBRM1, DBF4B, RBL1, RING1, MEAF6, POLR2F, USP32, DLGAP5, ARID1A, CRADD, RAN, TNS4, TAOK2, DDIAS, FANCE, TIPRL, POLR2L, ANAPC11, CBX1, SETD1A, CNOT4, SON, CHTF18, MBD3, SMYD2, H4C6, EXO1, THOC1, MAPKAPK2, HIP1R, COL4A3, CCDC87, KIF18A, SMARCB1, UNG, GPSM2, FBXO43, ZFAND6, APOBEC1, MUTYH, HGF, PPP1CB, DEK, PRDX3, GMNN, RBBP5, TUBGCP6, ZBTB32, CEP250, SOX11, PYHIN1, ALDH1L1, CHRNA4, SFRP2, RNF144B, NUP98, KIZ, CHAMP1, UFL1, MND1, MARK3, TEP1, KMT5B, CEP135, XAB2, MDK, CD24, POLE2, LZTS1, CITED1, MAPK8, UNC5B, IL19, CDK2AP1, PAFAH1B1, ANAPC5, EIF4G3, TRNP1, TCIRG1, RAG1, POLR2A, LIG3, HPF1, SMARCA5, MLF1, UBE2L6, TADA3, RBM17, TRIB3, MAPRE1, RPS3, NIPBL, FAM168A, DPY30, CADM1, NCAPH2, USP43, MAPRE2, CHD4, CDK5, SUV39H2, MAGI2, TENT4B, UTP14C, BCL2L2, ALKBH5, MTA1, CHD1L, MCM5, SIN3A, STMN1, PARD3, METTL3, DDX4, CUL9, CDC27, MSH5, DRAM1, NISCH, PRDM10, TCF7L2, BCL7C, PKN1, TERF1, DDB2, PPP2R2B, NEK4, PSMD11, ZMAT3, ABL1, CSNK1E, RPA4, H4C12, HDAC8, RNF113A, LIG4, IKZF1, RUVBL2, ATXN3, M1AP, PNCK, HAUS8, PPP6R2, ALDH1A1, RMI1, RAD21L1, TNFAIP1, PRPF19, NELFB, HMG20B, PTPA, ASCC1, RPS2, ARF6, CSNK1D, ELOA, DDX41, RPAIN, USP8, IKBKG, TFDP1, VPS4B, PPP2R2D, PSEN1, BAZ1A, CDK1, SUMO3, SLC30A9, RADX, ARHGEF6, GPS1, RNF212, TOP3B, SPDYA, SP100, APBB1, RPF2, ACTR1A, MPG, CCPG1, RIF1, HAUS3, USP20, NUDT15, XKR4, USP15, AREL1, ID2, CXCR4, MICA, DHH, USP51, SERBP1, SALL4, PPIE, ZNF83, PPM1F, ZBTB3, ZBTB1, PER1, YPEL5, TGFB1, MASTL, GTF2H2, EYA1, EPO, XKR9, NOTCH4, GINS1, CHFR, ASH2L, CDC6, GSN, GNAI1, PAK1, BARD1, PCM1, SH3GLB1, ACTB, TET2, STK17A, TRIM32, CCND2, NKX2-5, CEP152, SFPQ, XRCC6, PLSCR1, GHITM, APEX2, TFDP2, MPHOSPH9, KATNA1, XIAP, CGB7, CYFIP2, WAPL, ZNF280C, SSBP2, DNMT1, MAD2L1, DIS3L2, AHR, SAMHD1, BCL2L13, ALDH5A1, TRIP12, TAF6, UBE2A, UBA5, HCFC1, TFIP11, TUBB4B, HORMAD1, NUP160, PPM1A, DNTT, ETAA1, MMS19, POLB, UHRF1, CPAP, IRF1, MAGEF1, KAT5, ALKBH8, KDM1A, CDT1, IFNG, ERH, XRCC1, SLC5A8, GADD45GIP1, KIF2A, XKR8, TRIM24, PDCD2L, GRB2, PTTG1, CASP3, MTA3, RPS27L, ALDH4A1, HCAR2, HNRNPK, ESPL1, EIF4EBP1, DIAPH2, PLK3, UBE2F, CKAP5, MELK, PSMD4, ERCC2, USO1, SIRT7, RNF6, PPP2CA, FXR1, STK33, PSMC5, KLHDC3, FIGNL1, AIMP1, STK26, SFN, TUBB3, RANBP9, CSNK2A2, TOP2B, RCHY1, WTAP, RAD21, NSUN2, FBH1, UBR2, NFRKB, COP1, ADPRS, FBXO4, SMARCA1, RNF113B, NSMCE4A, ZNF451, SMC4, SUMO2, SPICE1, FUS, DDX3X, NEIL2, RNF20, TAOK3, PPP1R13L, MRGBP, CENPA, NFATC4, ITGB3BP, FOXP1, RYR2, PSMB1, RMDN3, FIRRM, GPI, CDC25B, CHD6, DUT, KHDC3L, KDM5A, CENPV, THAP1, TFAP4, TUSC2, CNGB1, BIVM, TOP2A, IRF4, TFDP3, RAB11B, C3orf38, CDK8, CEP55, SMARCAD1, NOX5, TUBE1, NOL3, IER3, SNW1, ATN1, SSNA1, FOXN3, PIM1, CTSL, CHMP1B, NCAPD2, STAG1, ASZ1, JADE1, DHX9, CCNE2, SMUG1, SLC25A6, TMEM161A, RACGAP1, CHRAC1, TCF7L1, DFFA, KAT2B, ANAPC13, PKN2, CDKL5, POU4F2, ALDH16A1, PARP2, MBTD1, PEDS1-UBE2V1, BAZ1B, ANKRD44, HTRA2, ATAD5, ARL3, NUP37, KDM4A, SPIDR, SMAD3, CDKN1B, MAP4, FMN2, PEA15, APOBEC3A, HIP1, TRIP4, APTX, WDR26, RAD51, RPS6KA1, SLX4, PPP2R2A, MCRS1, FAN1, WNT10B, ARHGEF10, CEP41, RNF138, FANCD2, ELL3, ANKLE2, RFC3, POLN, CABLES2, CBX5, NKX3-1, CASP1, CSRNP3, NPLOC4, CDC14A, PUF60, H4C14, AP5Z1, E2F2, CASP9, TEX15, CUL5, ANAPC16, BNIP3, UCHL3, FGF10, TTC5, MTOR, CDKN2C, THAP5, FAP, RNMT, CRKL, KIF22, SLIT2, PPP1R12A, NPAS2, ERF, PRNP, PAXIP1, PIWIL2, CNOT6, BIN3, SMG1, DYRK4, LIN9, CAAP1, PER2, RNF8, SMC2, CDKN3, XPA, AXIN1, RNASEH2A, CIB1, HAUS5, TTI1, GRIK2, PSMD9, NFATC1, ZMYM3, APOBEC3B, LTBR, RAD54L2, ANXA11, FBXO6, SH3RF3, PSMA2, PSMB9, GZMA, MITD1, CDK5R1, ACD, GZMH, NUCKS1, NHEJ1, ERCC8, CDKN2AIP, CASP12, ASF1B, DYNLT1, MRPS11, CYREN, MIS12, IFI16, BTG4, MAD1L1, INO80E, PLSCR3, YY1, FZR1, XAF1, RAB2A, PHF13, PDK2, CALR, PIK3R1, TNFRSF18, NUP107, STK11, DCUN1D2, INCENP, ZPR1, CHIA, KATNB1, UBE2T, AKAP8, RINT1, GTF2H4, USP33, BABAM1, CSNK2B, TCOF1, USP48, THOC2, MTREX, TMPRSS11A, H4C1, DCTN2, GPS2, MLLT11, CTCFL, KPNA2, LATS2, UBE2V2, NFATC2, USP10, RPS6KA3, IKBKE, PIERCE1, MSH4, BIRC7, RB1CC1, RASA1, RNF111, BLCAP, MNS1, EMSY, HDAC4, KNTC1, CD2AP, DPEP1, UBE2M, INTS3, NUP133, THRAP3, ILF3, ZSWIM7, MIS18A, HDAC3, BACH1, NOP10, PHF12, SSBP3, CENPI, SIRT3, UBA52, POLR2B, BCL6, CRYAA, DPP8, DTX3, ALDH1A3, STXBP4, PRKCD, SRA1, TADA2B, KDM8, HAUS2, PPP1CC, REV1, CLK2, TAF6L, BPTF, MVP, BRMS1L, EPHA7, GRK5, IL12A, STRA8, RNF17, CUL3, EIF4G2, CCNB2, PSMD3, GID8, ECSCR, MSH2, BCL2L15, PMP22, POLD2, TRIM69, FYRD1, GTSE1, POU4F1, ALDH1B1, FOXM1, RNF130, PARP15, HAUS7, CXXC1, TUBB, APOBEC2, RALA, KIF2C, TTI2, MRNIP, CDK5RAP2, POLE, PSMD5, SESN3, SMC1A, CYP26B1, FSD1, BAG6, PRDX5, PER3, XKR7, S100A9, KIF13A, HJURP, BIRC6, PRMT6, PRKN, RTF1, CDC20, KLHL13, NBN, OPTN, RRAGC, NPAT, STUB1, NSMCE1, SMC1B, VAV3, FANCF, CDKN2A, PSMB4, EZH2, DIABLO, MACROH2A2, MUS81, DKC1, NLRP2, RECQL5, VIL1, PHF11, PPP1R9B, SPATA22, IRF7, BTG2, CHMP1A, CEP57, G2E3, TYMS, SPART, HNRNPUL2, PARP9, ASCC2, TDRD9, CENPH, CLPTM1L, PARP3, RAF1, ECT2, KNSTRN, PRIM2, ANLN, PLRG1, CETN3, EVA1A, CHEK2, UHRF2, GTF2H2C, HUS1B, CDC7, PARD3B, MCTS1, ZNF385A, RBL2, OTUB1, BCAS2, TANK, ERCC3, CUL7, EML4, ZWILCH, PRDM9, PSMA7, RAB11FIP3, DNAJC10, EIF4E, TDRD1, ZBTB7A, CCAR1, SET, PIAS3, GATD3, KEAP1, MTA2, OSGIN2, PRDM5, CAB39, ARHGEF2, MAD2L1BP, SSBP1, LSM10, RB1, FBXO5, RBBP4, PIK3CA, CGREF1, MSH3, DYRK3, NOC2L, CCNT1, ARL8B, BUB3, ANAPC4, PABIR1, FBXW7, PSMA8, ZNF318, PCLAF, CCNK, UFC1, NABP1, GRAMD4, ENSA, TP53, CCNB1IP1, PERP, PSMA4, DTX3L, TWIST1, GEN1, CFAP410, MMS22L, SALL1, FZD5, MCM10, RMI2, CLIP1, MORC2, ERBIN, BORA, UBE2Z, MAEL, SMARCC1, NACC2, AHCTF1, SUMO4, ING1, TEX12, KIF15, SKIL, NFKB1, SIRT1, HINFP, GAS6, TINF2, CIAO2B, ARAP1, ZBTB4, RASSF2, H3C1, DMAP1, WRNIP1, CEP164, PSMD8, RPS6KB1, CD2, BUB1B, PARP4, CRY1, CCNB1, HAUS4, TUBB1, PAK6, FATE1, NUF2, TP53INP1, CNTROB, MAU2, SMG6, SIAH1, TUBG1, HMGN1, PSMD7, BRD1, SPC24, COPS7B, UFSP1, GML, CSRNP1, HMOX1, SGO2, H4C11, RCC2, CARD6, H2AC25, PRUNE2, HIPK3, DCLRE1C, OGG1, ORC6, RHOU, NLK, XRCC4, SUPT16H, MAP10, MGME1, DDX5, ZWINT, APC, RABEP1, EBAG9, TIPIN, IFI27L1, SHPRH, SPC25, ZNF443, YWHAG, THOC6, KIF20B, SNAI2, NUDT16, BEND3, BCL7B, FANCB, DICER1, CHCHD6, RTF2, H4C8, UBR5, NAIP, CLOCK, GRIK5, CDKN1C, CDK2, PXMP2, NEK6, TP63, RANBP2, DCTN1, CCND1
